Gene lists read by software from the paper's tables and supplementary files (Rummagene). Names were converted to human gene symbols, whatever the organism studied; row order is not kept.

Genes (635): PTOV1, SIRPG, SMAD1, FZR1, LGALS2, C1orf54, RIPK2, CPNE5, LGALS8, PITPNC1, AADAC, ADI1, AP3M1, DNM2, DDX3Y, GLUL, CCBE1, PGM1, ADH1C, TNKS2, POU2F1, SORD, HLA-DMA, TTR, CYBRD1, PID1, UBE2D3, TMEM50A, OSR2, NNMT, IFITM1, NIPSNAP3B, TSPAN8, MAFB, HLA-DQB1, LPAR2, GTF3C5, FEM1A, C15orf40, CRLF1, NAIP, MAP6D1, SMPDL3A, MICB, CREB3L3, TRIM35, SLC75A1, TFAP2B, B3GAT3, PEX19, CDT1, GSTT1, CBX8, PAG1, IDO1, MED19, KCTD15, ITGAL, OCA2, BCKDHB, CD86, BTN3A2, RNF13, ITGB1BP1, AMZ2, SLC9A9, CCDC12, ZSWIM7, UTRN, MKRN1, COL6A2, PMP22, VSIG4, RNF125, NFYC, RASA4, AFAP1L1, GIMAP6, ISG15, MERTK, CELF2, ZNF839, KLF9, TMEM184C, GABRA2, ZNF572, RPL23A, FAM20A, F13A1, ISOC1, BCAR1, PAM, EXOSC6, IL10RA, RPL10A, SGSM3, CYP4V2, CCL2, SSPN, PPFIA4, CDH23, CISH, POLD4, FBLN2, SUMF1, RNASE4, GEM, CDC37, LY6K, CA8, MPPE1, NOL6, VWCE, RGS11, ZNF552, GSTT2, EIF3C, SYNGR2, TM9SF4, TTYH2, TUBB4B, ARF1, UBL3, DCAF5, ITGB2, ME2, GARIN5B, MCM9, ITGB1, ZSCAN2, METTL9, PRR7, SYNPO, ACTB, RPS16, ZNF780A, CLDN6, RPP14, CTSC, GMFG, IL27, CCDC80, KIAA0232, MT1M, TIMP1, HLA-DQA2, PDZK1, C11orf96, MFSD11, HLA-G, GSTM1, GZMK, PCNT, HLA-E, FAP, CFH, CPVL, TNFRSF18, GTPBP6, LILRB2, CBLL1, CTAG1A, SLCO2B1, SMARCA4, LONRF2, KALRN, IGFBP5, NUDT2, CD300LG, NAPRT, IL13RA1, ADGRE2, GH1, VPS18, CYP2R1, PLK3, RPSA, GARIN5A, ESPL1, PDGFRA, VASN, CRCT1, TET2, ECHDC3, CCDC28A, CAV2, MOGAT3, PSMB9, GPM6B, IRX5, S100P, IFI6, CUX1, RGL2, LUM, SLFN5, NPTX1, NUAK1, SESN1, ZBTB47, MYOF, CACNA2D1, NOSIP, ALG5, HEPH, FXYD2, TMX4, SAV1, TGFB1I1, CRTAP, ORAI2, DCLK2, ZC3H6, LAMP2, DENND3, AP2A2, SLC20A1, NICN1, RPS4Y1, IFI16, SPTY2D1, RGS10, ATP1A4, IKBKG, MS4A6A, SLC12A9, CALHM6, HAVCR2, WASHC2C, POM121, SINHCAF, CEBPD, IFITM2, NUDT19, RGS5, SUGP1, ESRRB, RPAIN, KCNS3, FXN, MCMBP, PLPP3, PPIC, OLA1, GPX7, SLC10A3, DKK2, CASP5, ATP5F1E, CXCL5, MT1A, PHAX, ADAM17, SAR1A, MSN, MAN2B2, CASP4, SRSF8, AHNAK, APOH, SLC7A1, ALG2, HLA-F, GK, AVPI1, OAS3, LCE2C, CAST, SULF1, MTCH2, FABP7, SMARCE1, ENPP2, TRNAU1AP, GIT2, SOCS5, WIF1, GLYAT, GATA2, HYI, VARS2, SNX29, HLA-DPA1, RAB15, RNF146, SNX7, APOL3, MXRA7, CMTM1, AKAP13, CD84, ZEB2, PNMA8A, ARID3A, PIP, BNIP3L, TPT1, LMO2, COL6A3, USP54, PGRMC1, HRAS, LDLR, CAPN10, LMOD1, MYO1B, PPIL3, BATF, POLR3GL, APOL2, VAV1, RPS18, C19orf47, CAPS, ATOH8, FYB1, RHOT2, RSPO3, HMBOX1, IFIT2, KLK2, ZFAND5, CCNL2, RNF19A, LEPROT, GPBP1, NUB1, RPS26, TUBB4A, MYL12A, CCNT2, CHN1, TPM1, GPT, DPP3, C1orf162, CCR5, NUPR1, SMAP1, IHO1, PDGFRL, KDM6A, PPM1F, BCL7A, TPRA1, UBE2V1, RECK, HLA-DRB1, ZBTB16, SLPI, ARHGEF10, CACNG6, HARS1, LILRB5, SPSB3, SHROOM3, LPXN, HELB, RAP1GAP2, KIF25, CDC7, IGLL1, EIF4B, YWHAE, ISCU, CCDC6, SMN1, RBM26, CDK2AP1, COBLL1, TNFSF4, FKBP7, PCOLCE2, RABEP1, FN3KRP, A2M, RPS4Y2, IL4I1, HLA-A, TMOD3, SH3D19, ACER3, CNFN, CENPE, SMC5, MAB21L2, RAPH1, PRSS36, CCDC127, GSTM3, TMEM97, ATAD2, HLA-C, LGALS9C, DYNLL1, GXYLT1, HLA-DQA1, PTP4A3, MT1H, AMOT, SLC12A2, LPCAT1, SCARA5, DBN1, ZP3, CDC26, COL1A2, RGS16, SNTG2, YPEL5, EMCN, HCLS1, CDC14B, UBD, B3GALT6, HERPUD1, MT-ND4, ROBO1, SECTM1, HOXB4, CEP104, NISCH, TXNIP, SERPINB2, MRC1, CTSH, RTN4, NHERF2, RHBDF1, GBP1, CTNNA1, SH3GLB1, ULK2, FKBP5, BECN1, PANX1, H1-0, DYNLT1, LYPD3, PLAU, MT-CO2, TXNDC15, SRD5A3, DDX6, RAC2, NTN1, LTBP4, PTAFR, B3GLCT, HPS3, FAM110C, DRAM1, POLR2L, TMEM25, RRAGD, TTC23, LONP1, STAT6, RAB24, SLC14A1, LIN7A, CD33, PGAP3, NXPH4, SLC61A1, FCGR3A, KCTD10, LCP1, GZMH, IGLL5, KLHL18, COX17, ENTREP1, MPEG1, LAMB1, IFITM3, CCNG2, HLA-DOA, GPR155, SYAP1, TYW1, TMEM38A, SMAD2, AIF1, FGGY, SERINC1, TNFRSF12A, FBLN1, EVI2B, IQCN, CLEC3B, EMB, LHFPL6, EPB41L2, COTL1, PSPH, TLR1, STX7, SH3GLB2, ALX3, SYMPK, NFE2L3, SP1, MRPL43, C11orf68, NAP1L4, TRAIP, HEG1, XYLT2, CD52, MCCC1, ALOX5AP, TAP1, RHOQ, UST, HSPBP1, VSIG10L, PXMP2, SMTN, NR3C1, GHR, ECM2, HLA-DPB1, SH3BGRL, MTRF1L, AOX1, WASHC1, ETV3, CLYBL, MEGF6, GPX8, DIAPH2, ARL6IP5, TMEM39A, PDK4, AK4, IRF5, NIBAN1, MARCKS, SESN2, MT2A, ALG1, RPUSD3, AMFR, IGFLR1, RPL41, SAT1, MPP2, CCNY, TUBA4A, TGFBR2, IFIT1, SH3RF2, PTGIS, RIMS3, PRKD2, SOD2, HLA-DRB5, SLC39A14, PTPRC, ROBO3, IL15, NFE2L1, ANG, RIGI, DIP2B, BAALC, MX1, TRPM7, KAZALD1, ZBTB7A, ARMCX1, MAP1LC3B, CLIP3, DEPP1, TOM1L2, IQCF2, IQCK, CD302, MLLT10, MT1X, MPZ, HLA-B, MUC20, GPSM1, SCAP, MCAT, ATP6V1B2, MFNG, MIS12, IL23A, MPP1, SRPK2, SNX19, JOSD1, NECTIN2, CCT5, IRX3, FLI1, IRF7, ZFYVE26, PKP2, CCDC88C, RIMBP3, SGCA, CCL4, TAS2R10, TBC1D9B, ICAM2, CD8A, ADH1A, PSMD11, SEMA3B, XG, SERHL2, KLHDC10, ERAP2, MT-ND2, IFT54, SLC7A7, LRRC14, PSORS1C1, BCL3, DOHH, SLC38A10, C22orf39, NINJ1, GBP3, SLAMF9, SCGB1D1, DCLK1, OPTN, TSTD1, C5orf58, CPA3
Column: 13075_2015_721_MOESM3_ESM.xlsx-Sheet1-Gene_symbol

Genes (570): WDR62, NCOA2, LMTK3, ALX4, ZNF248, TEAD2, PZP, OSBPL9, ADRA1A, YIPF4, SPATS2, RBM47, GMPS, TRIM39-RPP21, CPVL, BCS1L, FRZB, EGR2, ANKRD24, TMEM86B, ID2, DEFB103B, SMARCC2, COX6B2, KLF10, PRLHR, TNFRSF18, SIRT5, NAA38, SRP54, ZBTB26, RBM10, LATS2, NSMF, DRC3, ZNF280A, H2AB2, C2CD4B, FBXW11, ZNF713, SARS2, PPP1R15A, CCNJ, CHD3, IL1R1, NBN, SOX12, CSNK1G2, UBE2O, BLOC1S5, ALDOC, SAA2, NSG1, ETF1, ITFG1, TBX18, LAMA4, MAGEA4, SMAD2, WNT10A, ECEL1, POLR2J2, HES2, KLHL31, MIS18A, GCLM, MILR1, APOL3, MSL2, UGCG, FAM161A, DACT1, TLCD5, ATP11A, ITGB7, ATOH8, ZNF784, PFN2, FAM234A, CLEC14A, SRPX2, FBLN2, ACTB, GJC2, SLC2A3, FBLN5, CIB3, NEXMIF, BECN1, RBM39, PTK2B, SLC16A14, RAI14, ABAT, CNOT10, CABP1, KLRB1, UBE2E2, BTBD10, CD164L2, NUDT17, C8orf44-SGK3, ARHGEF4, CASTOR1, ARHGAP27, SPSB3, SBK2, PAEP, SIGLEC7, EMX2, SASH3, PDCD7, MMP14, PRR7, GSDMA, FIRRM, VWF, RBP5, INPP5E, ATP1B2, CBX2, C1orf35, HOXA7, LCLAT1, CAMKV, LY6G6C, TM9SF2, SLC17A4, C1RL, CDC50B, KIAA1217, MRPL15, SERTAD2, GBP1, TNFRSF13C, CD53, ZNF783, GUCY1B1, SDR39U1, RPRML, C6orf141, PALM2AKAP2, TAF1L, DCX, CHTF18, UPF2, WNT4, ABCB6, HNRNPD, INHA, TBXA2R, SMAD6, ALB, CACHD1, TBC1D3B, ANGPTL8, KBTBD2, CLEC2D, SERPINB11, POFUT4, TMEM175, CD200, USP14, CNOT3, KRTCAP2, ABI1, ACVR1, TIMD4, FTSJ3, CALB1, TSPAN11, KCTD10, PLIN1, SLC35E3, GORASP2, APOBEC3G, HIC1, TBC1D1, CFB, RGS16, ZNF2, POU5F1, ZNF18, CPPED1, MCM7, MEI1, MAPK15, FCER1A, ROBO4, ZNF692, ZSCAN2, TSPAN5, NPEPPS, TMEM230, RIC1, ARTN, UBXN1, RFC1, COG1, ZNF561, BEX2, PPP4R3A, RNASE3, LCNL1, CCN5, LILRB2, COL15A1, MED12L, C4BPB, SP110, TRMT1, S100A11, RABL2B, CPLANE1, TOPORS, EML4, MAP3K9, OR11A1, DIPK1B, TPCN1, CRYAB, ANKRD45, SHC3, TRIM34, KHDC4, SMS, CXCL1, FCGR2C, CCDC125, PSMG2, SLC30A1, HIP1R, TBL1Y, ANKRD13A, POLD1, JDP2, SLC25A45, HOXA6, BBS5, FRMD5, HIBCH, FFAR4, FMNL1, MSN, AKTIP, FAM180B, KCNK7, ATG14, TNIK, SLC44A3, COX7A2, CGN, RARRES1, FCN1, PAFAH1B2, HDGFL2, SPATA2, FNDC11, SELP, CNGA1, RFLNB, GSTM5, VDAC2, SNX3, PITX2, OLFML1, PARVB, FAF2, HES5, RAD23A, ERN1, TCF25, COL21A1, COPS8, PIGW, CPAMD8, IQCN, BRSK2, PIM2, ANKRD13D, LRRFIP2, CLPS, CD47, ANKRD13B, TSC2, ATP8B4, PGRMC1, SCO1, ARHGEF12, IDUA, LILRA3, LCE3B, RELL1, ZNF227, MX2, PORCN, C11orf96, XBP1, DYNC2I2, SCARF1, HEXD, FUCA1, NDEL1, SIN3B, ITIH6, STOM, FMOD, UMOD, CA14, APOL2, ETS1, GCNT2, INTS12, ANKRD35, FPR1, DUS4L, WAC, KCNMB3, PCDHB4, LCE2C, LGALS8, TSPAN18, EGR3, SERPING1, LGR6, TSPAN3, SLC22A13, MAPKBP1, CYB5R5, MXD1, COL5A3, SLIT3, XPO7, GAGE7, BNIPL, AP4M1, PLIN4, RAPGEF3, CHPT1, SLC35A1, NUDT10, VSIG4, VOPP1, RPP14, NKX3-1, APOBEC3A, DNAAF19, PIK3R3, MRPS24, ISLR, STEAP2, ZNF217, MAP1LC3B, RCAN1, INKA2, TERF2IP, C1QB, DHRS9, SGIP1, NSRP1, SOCS3, HIF1A, TCF7L1, WRAP73, FZD5, HSD17B14, ANKRD20A1, TNFRSF1B, HOXD3, JAK3, SNIP1, CCL2, SAR1A, RASGRP3, MYO7B, IGFBP4, METTL25B, CCDC88C, VEGFB, HSD3B1, SPTSSB, NFATC2IP, ABCC4, LCE3E, KLF1, PROK2, IQCK, SPI1, ALG2, CPNE7, NPR2, CCDC137, TXNDC12, ARF6, SH3RF1, THEM5, KCNH5, SOX4, USP3, CRYBA2, TBL1X, EFCAB10, SOD2, RNF111, SLC35G1, ZNF771, SFTPD, HMGN4, CFAP92, OR4C15, ZW10, STX6, GPR4, LAP3, LDLRAD1, ERMP1, HM13, DEFB129, APCDD1L, DEFB121, ICAM1, FMO1, CELF6, ITPKA, GDPD2, NDUFA10, SLFN5, ANO8, LAMB2, AFF2, LYPD5, IL1B, ADIRF, LRIF1, CRLF1, TMEM143, RTN4R, FABP1, ACD, ZNF436, ADH1A, NFS1, HCFC1R1, GRIN3B, SCEL, FRYL, AMZ1, ALKBH1, KCNH2, RAB9B, OR8B3, LYNX1, CDKN1C, SLC18A2, SRRT, CATSPERZ, TUBA4A, WBP11, SLITRK6, KDM4C, IL1RAP, FKBP1B, PEX13, FNDC4, SOX5, SLC34A3, RABEP2, CHP2, CFD, FBXL2, SNX21, KIAA1614, ZNF664, CD248, CTU1, ABCC5, KCNJ5, CST7, CSNK1A1L, LACRT, GREB1L, AGTPBP1, KRT15, SLC22A14, PTGDS, LMNTD2, LSAMP, IL23A, RELB, UCN2, GET1, EAF1, DDRGK1, CRIM1, LYSET, SPACA3, SLC11A1, MASP1, BEST4, BORCS8, UTP18, ADCK5, PTGER1, ONECUT1, SCRIB, ABO, TRIM41, ARG2, MAP3K4, DGLUCY, AIRE, C3orf38, PLEK, VSTM4, BTBD3, RIN2, MFAP2, ABCC10, NFE2L2, STAB1, SNAPC3, ABHD12B, TMEM50A, ZBTB40, FXYD1, ZAN, UBC, OLFML2A, DARS2, MIB2, ARL6IP1, CABP4, MAPKAPK5, TRPM6, FMNL3, ATP23, NME3, RAMP2, ACAP3, MTCH2, COP1, NRBF2, FOLR2, GTF2IRD2B, A2M, PRRC2C, STK11IP, SENP2, RELL2, GFRA3, RNF14, ZHX3, DLGAP4, ONECUT2, TNFSF14, FOXD2, RUFY4, TSC22D2, HJV, IRX1, HSPA2, TMEM161A, ZCWPW1, EPDR1, STARD3, HSF1, RRP1B, TMEM205, PLA2G2C, EGFLAM
Column: 13075_2015_721_MOESM5_ESM.xlsx-Sheet1-Gene_symbol

Paper: PMC4538758
